Source: Rummagene, which extracts columns of genes from supplementary tables. Genes are given as human symbols even where the study used another organism, and not in the table's order.

Genes (7): ATG7 CD46 GAPDH LIN28A MAP1LC3A PROM1 TIPRL
Column: 41598_2019_53191_MOESM4_ESM.xlsx-Sheet1-Supplementary_Table_3_Primers_used_for_quantitative_RT-PCR
Caption: the cells. (c–e) Spearman correlation was used to determine correlations between levels of TIPRL, LC**3**  Supplementary Table 3

Paper: PMC6856114
